Paper: PMC12687527
Source: Rummagene, which extracts columns of genes from supplementary tables. Genes are given as human symbols even where the study used another organism, and not in the table's order.

Column: 13567_2025_Article_1627.nxml-Table_1-Gene_name
Genes (5): CD19, FGF1, ITGA11, ITGA4, METTL14
